Paper: PMC12870269
Source: Rummagene, which extracts columns of genes from supplementary tables. Genes are given as human symbols even where the study used another organism, and not in the table's order.

Column: 13024_2025_921_MOESM8_ESM.pdf-0-Unnamed_1
Genes (8): JAM3, RDX, TBCB, TNC, RHOB, NEO1, MARCKSL1, NFASC

Column: 13024_2025_921_MOESM12_ESM.xlsx-sTable_6-Unnamed_1
Genes (7): MPDZ, DEFB112, HSD17B7, SFXN5, NEO1, OMG, COL10A1

Column: 13024_2025_921_MOESM12_ESM.xlsx-sTable_14-Unnamed_6
Genes (15): MAPT, MMP19, CPLX2, NPTX1, NEFL, EFEMP1, VSNL1, NRGN, CHI3L1, APP, TARDBP, VCAM1, CLU, CPLX1, NPTX2

Column: 13024_2025_921_MOESM12_ESM.xlsx-sTable_31-sTable_31_Upstream_regulator_analyses_of_CSF_proteins_associated_with_CSF_OMG
Genes (163): KAT8, AIM2, SHMT2, ESYT3, AR, LRIG1, FZD5, GNPTAB, ETV5, ASCL1, NFIB, GPX4, LAMA4, RANBP3L, SHANK3, C3, PNO1, RFC2, PCDH11Y, IREB2, BMP7, PMP22, BRAT1, FGFR2, EPS15, PSEN1, MED28, LIPG, ARNT, SLC16A2, HTRA1, PDYN, PTPN23, SLCO1C1, NOG, TENM1, KDM8, PITHD1, SEMA3D, MCOLN1, ESRRG, CDK11B, GRIN3A, SNCA, CDHR1, AP2M1, AKT1, NUP98, GNA12, INSL5, FLOT2, IDO1, ANO1, VAX2, DSCAM, HOOK3, COL18A1, MMP2, TRAPPC1, HES3, CDK7, HAND1, KPNB1, EWSR1, AMBP, CREB1, MMP14, CYP7B1, FCHSD2, ESRRA, PSEN2, CYP11B2, PTPN2, GRK6, SOX10, AGT, KAT5, GATAD2B, EGR3, XBP1, BLM, NTRK1, DNAJA3, OTX2, TBX19, PROX1, DCN, WDFY2, GLRX3, ALDH1A2, TSPO, TBL1X, SOX2, TP73, LPCAT3, NCOA4, MSTN, MMP9, HOXB13, GLO1, LDHB, ELAVL3, DDX28, BCL2L1, FGF2, REST, CPE, MTM1, PAX6, SPINT1, LATS1, DIO3, GUCY1B1, PSMB11, TFAP2A, NPM1, LHX2, PRRC2B, BBC3, ESRRB, BDNF, BTNL2, SRSF6, CNTF, CGA, GDF2, CHADL, RGS4, SMAD4, GALNS, ERBB4, FOXC2, PRKCE, TMBIM6, FLCN, PELP1, CTNNB1, CLEC4G, STRA8, AFF4, MEN1, TWIST1, NEUROD1, SYT4, OVOL2, GPX5, INHA, NRL, EFNB1, TOMM20, LMX1B, POSTN, NEUROG3, IGFBP2, TRIB2, TRPM2, FOXP2, SORL1, DSCAML1, BMP10, PSME3, CSF1, ADIPOR1

Column: 13024_2025_921_MOESM12_ESM.xlsx-sTable_31-Unnamed_6
Genes (208): SLCO1C1, APOC3, GATA6, HOXB13, PSEN1, CPT1B, LRIG1, SFPQ, IDO1, MDM2, HOXD13, PSME3, TENM1, GPX4, MECP2, GUCY1B1, LHX2, GATAD2B, KDM8, CHD8, PROX1, AP2M1, CHMP2B, GDF2, PIK3CG, RFC2, FLCN, YTHDF1, ATN1, TRAPPC1, MCOLN1, SOX10, FOXP2, PTK2, PRRC2B, APP, ESRRA, MMP9, HAND1, SCN9A, AKR7A3, RCN3, BDNF, PPARG, PTP4A1, FTMT, SHANK3, NEUROG3, BTNL2, VEGFB, NEUROD1, MTM1, RGS4, AGT, TFEB, GRK6, NTF4, MFN1, TFAP2A, FZD5, TMBIM6, NEUROG1, SMAD7, CLDN7, INHA, NRXN1, SOX4, SRSF6, TOMM20, CPE, NCOA4, PIAS1, DNMT1, BMP4, NTRK1, SNCA, CLIC4, ETV5, PITHD1, TNFRSF1A, PTPRN, STRA8, GAPDH, MAPT, GLRX3, PGAM2, RYBP, ESYT3, ASCL1, SLC16A2, ATG5, MED28, OTX2, DNMT3A, TWIST1, DSCAM, CHADL, CUX2, SOX2, NR1H3, OGA, ELAVL3, LMX1B, PML, CDK11B, GRIN3A, CTNNB1, EPS15, NCAM1, KDM1A, HEMK2, ZBTB20, EN2, TSC2, ESR2, SMAD2, TP53, KAT2A, PSEN2, LDHB, ARL6IP1, CDKN1A, CREB1, COL18A1, RTN4RL2, ADCYAP1, EGR3, MFAP5, NRL, DMBT1, FCHSD2, LIF, PTPRN2, TCF3, TK1, TACSTD2, LDHA, REST, SYT4, IREB2, CYP7B1, MACROH2A1, ALDH1A2, HOOK3, RANBP3L, TGFB1, GNPTAB, PDX1, WDFY2, PDYN, PAX7, HTT, LPCAT3, SORL1, PRELP, SEMA3D, BLM, OVOL2, DNAJC24, CLIC1, TBL1X, FOSL1, HMGA1, FGFR2, PLXND1, DIO3, PAX6, CNTF, MEN1, CSF1, DSCAML1, CYP11B2, PSMB11, BRAT1, LAMA4, NPFF, BBC3, CGA, HES3, ARNT, NR1H2, THRA, SOX7, SERPINA6, HFE, DDX28, GALNS, LRRFIP2, NLGN2, TCF20, ESR1, VAX2, INSL5, ERBB3, NRP1, GPX5, MYC, ABL2, ERBB4, GLO1, FLOT2, AGRN, GATA4, MTG1, GLB1, GNA12, FEV, SPINT1

Column: 13024_2025_921_MOESM12_ESM.xlsx-sTable_36-sTable_36_Associations_of_brain_proteins_with_brain_OMG_in_BLSA
Genes (388): STMN2, PLXNA4, TPT1, LSAMP, NTNG1, UBE2L3, NCAM1, SLITRK5, NPTXR, UNC5A, EPHB2, NLGN2, CPLX1, GNPNAT1, STX8, CPE, CNDP1, NRP2, GABARAP, NDRG4, AIP, RPRD1B, CNTN2, PDCD5, PLXNB3, NCAN, STX1A, TMEM132B, PEBP1, APOE, PRKG1, APLP1, NUDT5, NEO1, TAX1BP1, SERPINE2, CD200, ARHGEF2, GAP43, CACNA2D3, PCSK2, GLIPR1, NUTF2, STAU1, NUDT16L1, IL6ST, C1S, CYCS, UBE2N, SCO1, PLCB1, ERBB3, PGLS, HAPLN4, ADAM9, NRGN, PTGFRN, HEXB, CRKL, DAP, UBXN2B, GLRX2, CAPN2, GPC1, INPP5E, YWHAH, EPHB3, ROBO1, SEC13, LDHB, LRRTM2, CDH12, BGN, PUF60, RDX, ROBO2, CNTFR, IGSF8, FOLR2, NTM, ARFIP1, CD109, HMGN1, CETN3, DNAJB2, PLXNB2, ALDOC, MDH1, NRXN3, FAM171B, TXNDC5, UBL4A, EFNA5, GRB2, LINGO1, CD46, SEMA4D, ANP32B, ATP1B2, MPP7, CYB5R3, PLAUR, PRKCSH, MAP4K3, GDA, JAKMIP3, AP2A2, DNAJB14, CALCOCO2, DLG2, ENO1, APOC3, YWHAZ, NFASC, CRADD, PLXNA1, DDOST, TMOD3, AKR1B1, PTPRJ, VSNL1, NLGN1, DYNLL2, CADM3, TNFRSF21, TAGLN3, CHP1, HNRNPR, NTN4, OLFM1, PGRMC1, JAM3, GPC5, CNTN4, EPHA4, EDC4, GOLM1, HDHD2, DCUN1D1, IGF1R, EPHB6, ESAM, CRTAC1, ACAP2, MAGI2, DNM2, CDH7, PCDH9, GABARAPL2, PDIA6, LMAN2, SERPINB1, TNR, UBQLN4, SPP1, GMFB, UBE2I, SPOCK1, NETO1, VPS26A, VAPA, IFNGR1, PCSK1, VWC2, MDH2, NPTX1, IDI1, PTPN11, NLGN3, PTPRS, PSAT1, NPTX2, TBK1, NUP98, NEGR1, DLD, DDAH1, CTSZ, PTPRD, STX6, TXNRD1, TMEM132D, IGSF3, HSP90AB1, HOPX, SEMA7A, NCAM2, CAB39, ADAM23, GABARAPL1, APLP2, DTD1, NRCAM, MAGOHB, UBQLN2, NTRK2, LRFN2, CHGA, EXTL2, CHL1, DNAJB11, AAGAB, ADAM11, PLD3, EPHB1, MXRA7, ITIH5, CSMD2, NPTN, NDRG3, TYRO3, RHOB, FGFR3, GGH, RANBP3, OPCML, PREP, MPZL1, CADM1, HOMER1, KIT, DKK3, MAP2K4, NRP1, PARP1, RMDN1, HSD17B8, EGLN1, ARHGEF1, GSS, U2AF2, FLRT2, MAP2K2, ENPP6, IGLON5, SUGT1, PPP1R2, ALCAM, SNTB1, SAP18, STX7, GFRA2, NTRK3, HPRT1, FTL, PRDX1, ISOC1, STMN3, ARPC5, RGMB, BMPR2, EFNA3, ISLR2, UFC1, PCDH10, MANF, RAB14, PLBD2, SSRP1, CNN2, GCA, PLTP, SLITRK4, RAD23A, GSR, CISD1, MORF4L1, NSFL1C, BCAN, PPP3R1, TBCB, IDS, HAGH, TNC, RTN4R, PCDHAC2, OLFM2, PRDX3, FAM177A1, AGRN, SDHAF2, RAD23B, PDIA3, ART3, PIK3R1, STMN1, SLITRK1, AHCYL1, IGF2R, MRAS, GM2A, CACYBP, ALDOA, CADM2, SCN2B, ENO2, QDPR, FAF2, MAP1LC3A, L1CAM, JAM2, TKT, YWHAG, PRKAR1B, RBBP5, CHGB, STX2, CRIP1, GDI2, FARS2, PLXNC1, DCLK1, PTN, EGFR, SLIT2, TNRC6B, NLGN4X, OSBPL11, CPNE1, CPLX2, HSPE1, SPON1, STAT6, GABBR2, SOD2, GABBR1, PSMB3, STARD5, KNG1, GRIA4, EPHA5, PLXND1, RPS27A, TFRC, TPI1, TOLLIP, PPIB, YWHAE, EFNB2, CBLN4, SDC3, CD59, HMGB1, LRP1, SMOC1, ADAM22, SGTB, INSR, SEMA4A, STX12, XPNPEP1, BTD, RPS7, TMEFF1, MDGA2, EPDR1, CLINT1, GLO1, LRP4, AKT2, CPM, SH3BGRL2, PRKCG, SUMO3, RGMA, CNTNAP2, STAMBPL1, ICAM5, ACE, DNAJC19, NRXN1, TXNDC12, MARCKSL1, ERLEC1, BMPER, SEZ6L, TMED2, UCHL1, ATOX1, TMX3, DNAJB12, ATG5, KIRREL3, KIAA1549L, TOR1AIP1, ARSA, TMED10, TSG101

Column: 13024_2025_921_MOESM12_ESM.xlsx-sTable_38-Unnamed_4
Genes (20): GNPNAT1, PARP1, MRAS, ARSA, RHOB, ENPP6, TBCB, DNM2, NUDT5, JAM3, GDI2, CNTN2, QDPR, CPM, RDX, ADAM23, NEO1, TNC, MORF4L1, UBL4A

Column: 13024_2025_921_MOESM12_ESM.xlsx-sTable_38-Unnamed_9
Genes (11): RHOB, JAM3, ARSA, MORF4L1, CNTN2, DNM2, ADAM23, PARP1, MARCKSL1, NEO1, TNC

Column: 13024_2025_921_MOESM12_ESM.xlsx-sTable_39-sTable_39_Upstream_regulator_analyses_of_brain_proteins_associated_with_brain_OMG
Genes (41): MCC, TLR9, AKR1C3, CHFR, MYO6, DIO2, IMPDH2, MACROH2A1, NOD2, ATRX, SLC16A2, FOXL2, EP300, CDKN1C, F13B, ZBTB48, PRDM2, WWTR1, RB1, HNRNPUL1, TACSTD2, GLI1, DHX9, RBPJ, CXCL1, HIVEP1, HOXD10, DIRAS3, RECQL5, ZNF365, GLI2, ETS1, PF4, TLR3, ATM, MSH3, NDRG1, FASN, TERT, DAXX, FUT4

Column: 13024_2025_921_MOESM12_ESM.xlsx-sTable_39-Unnamed_6
Genes (11): DIO2, NLRX1, TLR3, PRDM2, IGF2BP3, NDRG1, TLR9, HOXD10, SMAD3, MYO6, GLI1

Column: 13024_2025_921_MOESM12_ESM.xlsx-sTable_40-sTable_40_Supplemental_information_of_proteins_assoiated_with_OMG_in_CSF_brain
Genes (25): RDX, ENPP6, NEO1, GDI2, RHOB, ADAM23, DNM2, TBCB, TNC, CNDP1, GNPNAT1, XPNPEP1, MARCKSL1, CPM, CNTN2, NFASC, MORF4L1, JAM3, FAM177A1, ARSA, NUDT5, UBL4A, PARP1, QDPR, MRAS
